Paper: PMC12331974
Gene lists read by software from the paper's tables and supplementary files (Rummagene). Names were converted to human gene symbols, whatever the organism studied; row order is not kept.

Column: 41598_2025_13547_MOESM2_ESM.xlsx-Supplementary_Table_1-Supplementary_Table_1_-_List_of_extracellular_matrix_genes
Genes (1022): A2M, A2ML1, ABI3BP, ACAN, ADAM10, ADAM11, ADAM12, ADAM15, ADAM17, ADAM18, ADAM19, ADAM2, ADAM20, ADAM21, ADAM22, ADAM23, ADAM28, ADAM29, ADAM30, ADAM32, ADAM33, ADAM7, ADAM8, ADAM9, ADAMDEC1, ADAMTS1, ADAMTS10, ADAMTS12, ADAMTS13, ADAMTS14, ADAMTS15, ADAMTS16, ADAMTS17, ADAMTS18, ADAMTS19, ADAMTS2, ADAMTS20, ADAMTS3, ADAMTS4, ADAMTS5, ADAMTS6, ADAMTS7, ADAMTS8, ADAMTS9, ADAMTSL1, ADAMTSL2, ADAMTSL3, ADAMTSL4, ADAMTSL5, ADIPOQ, AEBP1, AGRN, AGT, AMBN, AMBP, AMELX, AMELY, AMH, ANGPT1, ANGPT2, ANGPT4, ANGPTL1, ANGPTL2, ANGPTL3, ANGPTL4, ANGPTL5, ANGPTL6, ANGPTL7, ANOS1, ANXA1, ANXA10, ANXA11, ANXA13, ANXA2, ANXA3, ANXA4, ANXA5, ANXA6, ANXA7, ANXA8, ANXA8L1, ANXA9, AREG, ARTN, ASPN, ASTL, BCAN, BDNF, BGLAP, BGN, BMP1, BMP10, BMP15, BMP2, BMP3, BMP4, BMP5, BMP6, BMP7, BMP8A, BMP8B, BMPER, BRINP2, BRINP3, BSPH1, BTC, C17orf58, C1QA, C1QB, C1QC, C1QL1, C1QL2, C1QL3, C1QL4, C1QTNF1, C1QTNF2, C1QTNF3, C1QTNF4, C1QTNF5, C1QTNF6, C1QTNF7, C1QTNF8, C1QTNF9, C1QTNF9B, CBLN1, CBLN2, CBLN3, CBLN4, CCBE1, CCL1, CCL11, CCL13, CCL14, CCL15, CCL16, CCL17, CCL18, CCL19, CCL2, CCL20, CCL21, CCL22, CCL23, CCL24, CCL25, CCL26, CCL27, CCL28, CCL3, CCL3L3, CCL4, CCL4L2, CCL5, CCL7, CCL8, CCN1, CCN2, CCN3, CCN4, CCN5, CCN6, CD109, CD209, CDCP2, CELA1, CELA2A, CELA2B, CELA3A, CELA3B, CFC1, CFC1B, CHAD, CHADL, CHRD, CHRDL1, CHRDL2, CILP, CILP2, CLC, CLCF1, CLEC10A, CLEC11A, CLEC12A, CLEC12B, CLEC14A, CLEC17A, CLEC18A, CLEC18B, CLEC18C, CLEC19A, CLEC1A, CLEC1B, CLEC2A, CLEC2B, CLEC2D, CLEC2L, CLEC3A, CLEC3B, CLEC4A, CLEC4C, CLEC4D, CLEC4E, CLEC4F, CLEC4G, CLEC4M, CLEC5A, CLEC6A, CLEC7A, CLEC9A, CNTF, COCH, COL10A1, COL11A1, COL11A2, COL12A1, COL13A1, COL14A1, COL15A1, COL16A1, COL17A1, COL18A1, COL19A1, COL1A1, COL1A2, COL20A1, COL21A1, COL22A1, COL23A1, COL24A1, COL25A1, COL26A1, COL27A1, COL28A1, COL2A1, COL3A1, COL4A1, COL4A2, COL4A3, COL4A4, COL4A5, COL4A6, COL5A1, COL5A2, COL5A3, COL6A1, COL6A2, COL6A3, COL6A5, COL6A6, COL7A1, COL8A1, COL8A2, COL9A1, COL9A2, COL9A3, COLEC10, COLEC11, COLEC12, COLQ, COMP, CPAMD8, CPN2, CRELD1, CRELD2, CRHBP, CRIM1, CRIPTO, CRISPLD1, CRISPLD2, CRLF1, CRLF3, CRNN, CSF1, CSF2, CSF3, CSH1, CSH2, CSHL1, CSPG4, CSPG5, CST1, CST11, CST2, CST3, CST4, CST5, CST6, CST7, CST8, CST9, CST9L, CSTA, CSTB, CSTL1, CTF1, CTHRC1, CTSA, CTSB, CTSC, CTSD, CTSE, CTSF, CTSG, CTSH, CTSK, CTSL, CTSO, CTSS, CTSV, CTSW, CTSZ, CX3CL1, CXCL1, CXCL10, CXCL11, CXCL12, CXCL13, CXCL14, CXCL2, CXCL3, CXCL5, CXCL6, CXCL8, CXCL9, DCN, DHH, DMBT1, DMP1, DPT, DSPP, EBI3, ECM1, ECM2, EDA, EDIL3, EFEMP1, EFEMP2, EGF, EGFL6, EGFL7, EGFL8, EGFLAM, EGLN1, EGLN2, EGLN3, ELANE, ELFN1, ELFN2, ELN, ELSPBP1, EMCN, EMID1, EMILIN1, EMILIN2, EMILIN3, EPGN, EPO, EPYC, EREG, ESM1, EYS, F10, F12, F13A1, F13B, F2, F7, F9, FAM20A, FAM20B, FAM20C, FASLG, FBLN1, FBLN2, FBLN5, FBLN7, FBN1, FBN2, FBN3, FCN1, FCN2, FCN3, FGA, FGB, FGF1, FGF10, FGF11, FGF12, FGF13, FGF14, FGF16, FGF17, FGF18, FGF19, FGF2, FGF20, FGF21, FGF22, FGF23, FGF3, FGF4, FGF5, FGF6, FGF7, FGF8, FGF9, FGFBP1, FGFBP2, FGFBP3, FGG, FGL1, FGL2, FLG, FLG2, FLT3LG, FMOD, FN1, FNDC1, FNDC7, FNDC8, FRAS1, FREM1, FREM2, FREM3, FRZB, FST, FSTL1, FSTL3, GAS6, GDF1, GDF10, GDF11, GDF15, GDF2, GDF3, GDF5, GDF6, GDF7, GDF9, GDNF, GH1, GH2, GLDN, GPC1, GPC2, GPC3, GPC4, GPC5, GPC6, GREM1, GRIFIN, HABP2, HAPLN1, HAPLN2, HAPLN3, HAPLN4, HBEGF, HCFC1, HCFC2, HGF, HGFAC, HHIP, HMCN1, HMCN2, HMSD, HPSE, HPSE2, HPX, HRG, HRNR, HSPG2, HTRA1, HTRA3, HTRA4, HYAL1, HYAL2, HYAL3, HYAL4, IBSP, IFNA1, IFNA10, IFNA13, IFNA14, IFNA16, IFNA17, IFNA2, IFNA21, IFNA4, IFNA5, IFNA6, IFNA7, IFNA8, IFNB1, IFNE, IFNG, IFNK, IFNW1, IGF1, IGF2, IGFALS, IGFBP1, IGFBP2, IGFBP3, IGFBP4, IGFBP5, IGFBP6, IGFBP7, IGFBPL1, IGSF10, IHH, IL10, IL11, IL12A, IL12B, IL13, IL15, IL16, IL17A, IL17B, IL17C, IL17D, IL17F, IL18, IL19, IL1A, IL1B, IL1RN, IL2, IL20, IL22, IL23A, IL24, IL25, IL26, IL3, IL34, IL36A, IL36B, IL36G, IL36RN, IL37, IL38, IL4, IL5, IL6, IL7, IL9, IMPG1, IMPG2, INHA, INHBA, INHBB, INHBC, INHBE, INS, INS-IGF2, INSL3, INSL5, INSL6, INTS14, INTS6L, ISM1, ISM2, ITIH1, ITIH2, ITIH3, ITIH4, ITIH5, ITIH6, ITLN1, ITLN2, KAZALD1, KCP, KERA, KITLG, KNG1, KY, LAMA1, LAMA2, LAMA3, LAMA4, LAMA5, LAMB1, LAMB2, LAMB3, LAMB4, LAMC1, LAMC2, LAMC3, LEFTY1, LEFTY2, LEP, LGALS1, LGALS12, LGALS13, LGALS14, LGALS16, LGALS2, LGALS3, LGALS4, LGALS7, LGALS8, LGALS9, LGALS9B, LGALS9C, LGALSL, LGI1, LGI2, LGI3, LGI4, LIF, LMAN1, LMAN1L, LOX, LOXL1, LOXL2, LOXL3, LOXL4, LPA, LRG1, LTA, LTB, LTBP1, LTBP2, LTBP3, LTBP4, LUM, MASP1, MASP2, MATN1, MATN2, MATN3, MATN4, MBL2, MDK, MEGF10, MEGF11, MEGF6, MEGF8, MEGF9, MEP1A, MEP1B, MEPE, MFAP1, MFAP2, MFAP3, MFAP4, MFAP5, MFGE8, MGP, MMP1, MMP10, MMP11, MMP12, MMP13, MMP14, MMP15, MMP16, MMP17, MMP19, MMP2, MMP20, MMP21, MMP23B, MMP24, MMP25, MMP26, MMP27, MMP28, MMP3, MMP7, MMP8, MMP9, MMRN1, MMRN2, MST1, MSTN, MUC1, MUC12, MUC13, MUC15, MUC16, MUC17, MUC19, MUC2, MUC20, MUC21, MUC22, MUC3A, MUC4, MUC5AC, MUC5B, MUC6, MUC7, MUCL1, MXRA5, NCAN, NDNF, NELL1, NELL2, NGF, NGLY1, NID1, NID2, NODAL, NPNT, NRG1, NRG2, NRG3, NRG4, NRTN, NTF3, NTF4, NTN1, NTN3, NTN4, NTN5, NTNG1, NTNG2, NYX, OGFOD1, OGFOD2, OGN, OIT3, OMD, OPRPN, OPTC, OSM, OTOG, OTOL1, OVGP1, P3H1, P3H2, P3H3, P4HA1, P4HA2, P4HA3, P4HTM, PAMR1, PAPLN, PAPPA, PAPPA2, PARM1, PCOLCE, PCOLCE2, PCSK5, PCSK6, PDGFA, PDGFB, PDGFC, PDGFD, PF4, PF4V1, PGF, PI3, PIK3IP1, PLAT, PLAU, PLG, PLOD1, PLOD2, PLOD3, PLXDC1, PLXDC2, PLXNA1, PLXNA2, PLXNA3, PLXNA4, PLXNB1, PLXNB2, PLXNB3, PLXNC1, PLXND1, PODN, PODNL1, POMZP3, POSTN, PPBP, PRELP, PRG2, PRG3, PRG4, PRL, PRSS1, PRSS12, PRSS2, PRSS3, PSPN, PTN, PXDN, PXDNL, PZP, REG1A, REG1B, REG3A, REG3G, REG4, RELN, RPTN, RSPO1, RSPO2, RSPO3, RSPO4, S100A1, S100A10, S100A11, S100A12, S100A13, S100A14, S100A16, S100A2, S100A3, S100A4, S100A5, S100A6, S100A7, S100A7A, S100A8, S100A9, S100B, S100G, S100P, S100Z, SBSPON, SCUBE1, SCUBE2, SCUBE3, SDC1, SDC2, SDC3, SDC4, SEMA3A, SEMA3B, SEMA3C, SEMA3D, SEMA3E, SEMA3F, SEMA3G, SEMA4A, SEMA4B, SEMA4C, SEMA4D, SEMA4F, SEMA4G, SEMA5A, SEMA5B, SEMA6A, SEMA6B, SEMA6C, SEMA6D, SEMA7A, SERPINA1, SERPINA10, SERPINA11, SERPINA12, SERPINA2, SERPINA3, SERPINA4, SERPINA5, SERPINA6, SERPINA7, SERPINA9, SERPINB1, SERPINB10, SERPINB11, SERPINB12, SERPINB13, SERPINB2, SERPINB3, SERPINB4, SERPINB5, SERPINB6, SERPINB7, SERPINB8, SERPINB9, SERPINC1, SERPIND1, SERPINE1, SERPINE2, SERPINE3, SERPINF1, SERPINF2, SERPING1, SERPINH1, SERPINI1, SERPINI2, SFRP1, SFRP2, SFRP4, SFRP5, SFTA2, SFTPA1, SFTPA2, SFTPB, SFTPC, SFTPD, SHH, SLIT1, SLIT2, SLIT3, SLPI, SMOC1, SMOC2, SNED1, SPAM1, SPARC, SPARCL1, SPOCK1, SPOCK2, SPOCK3, SPON1, SPON2, SPP1, SRGN, SRPX, SRPX2, ST14, SULF1, SULF2, SVEP1, TCHH, TCHHL1, TECTA, TECTB, TGFA, TGFB1, TGFB2, TGFB3, TGFBI, TGM1, TGM2, TGM3, TGM4, TGM5, TGM6, TGM7, THBS1, THBS2, THBS3, THBS4, THPO, THSD4, TIMP1, TIMP2, TIMP3, TIMP4, TINAG, TINAGL1, TLL1, TLL2, TMPRSS15, TNC, TNF, TNFAIP6, TNFSF10, TNFSF11, TNFSF12, TNFSF13, TNFSF13B, TNFSF14, TNFSF15, TNFSF18, TNFSF4, TNFSF8, TNFSF9, TNN, TNR, TNXB, TPO, TSKU, TSPEAR, USH2A, VCAN, VEGFA, VEGFB, VEGFC, VEGFD, VIT, VTN, VWA1, VWA2, VWA3A, VWA3B, VWA5A, VWA5B1, VWA5B2, VWA7, VWC2, VWC2L, VWCE, VWDE, VWF, WFIKKN1, WFIKKN2, WIF1, WNT1, WNT10A, WNT10B, WNT11, WNT16, WNT2, WNT2B, WNT3, WNT3A, WNT4, WNT5A, WNT5B, WNT6, WNT7A, WNT7B, WNT8A, WNT8B, WNT9A, WNT9B, XCL1, XCL2, ZFP91, ZP1, ZP2, ZP3, ZP4, ZPLD1

Column: 41598_2025_13547_MOESM2_ESM.xlsx-Supplementary_Table_3-Supplementary_Table_3_-_Prognositc_genes_and_coefficients_in_MLDPS
Genes (184): ADAM11, ADAM17, ADAM29, ADAM32, ADAM9, ADAMDEC1, ADAMTS1, ADAMTS14, ADAMTS15, ADAMTS16, ADAMTS18, ADAMTSL4, ADAMTSL5, AGT, ANGPTL4, ANGPTL7, ANXA3, ARTN, BMP2, BMP5, BMP8A, C1QC, C1QL2, C1QTNF4, CBLN2, CBLN3, CCL17, CCL2, CCL20, CDCP2, CHRD, CLEC2L, CLEC4F, CLEC4G, COCH, COL11A2, COL14A1, COL17A1, COL1A1, COL22A1, COL27A1, COL3A1, COL4A1, COL4A2, COL4A6, COL7A1, COL9A1, COL9A3, COLEC11, CPAMD8, CRHBP, CRISPLD1, CSPG4, CTSC, CTSS, CXCL11, CXCL14, ECM2, EGFL6, EGFL7, ESM1, F13A1, FBLN7, FBN2, FCN3, FGF11, FGF13, FGF22, FN1, FREM2, GPC2, GPC4, GPC6, HAPLN1, HAPLN2, HMCN1, HPSE, HPX, IBSP, IGFBP2, IGFBP3, IGFBP5, IGFBP6, IGFBP7, IGFBPL1, IL11, IL15, IL17B, IL24, IL34, IL6, INHA, ITIH1, ITIH4, KCP, LAMA3, LAMC2, LEFTY2, LGALS8, LGI2, LGI3, LOXL2, LOXL3, LTBP1, MASP1, MASP2, MATN2, MFAP2, MGP, MMP1, MMP14, MMP16, MMP19, MMP2, MMP21, MMP7, MMRN1, MSTN, MXRA5, NID1, NID2, NTF3, NTN1, OIT3, OSM, P4HA3, PLAU, PLXDC1, PLXDC2, PODNL1, PRSS3, PXDN, PZP, S100A1, S100A3, S100A8, S100A9, SDC3, SEMA3B, SEMA3F, SEMA3G, SEMA4A, SEMA5A, SEMA6A, SERPINA3, SERPINE1, SERPINI1, SFRP1, SFRP2, SFRP4, SFTPC, SLIT1, SMOC1, SPOCK3, SPON2, SRPX2, ST14, SULF1, SULF2, SVEP1, TGFB3, TGFBI, THPO, TINAGL1, TNC, TNFSF14, TNFSF8, TNR, TPO, TSKU, USH2A, VEGFC, VTN, VWA3A, VWA5B1, VWA5B2, VWC2, WFIKKN1, WNT10B, WNT16, WNT2B, WNT5A, WNT6, XCL1
